Paper: PMC11061298 (part 4 of 5)
Source: Rummagene, which extracts columns of genes from supplementary tables. Genes are given as human symbols even where the study used another organism, and not in the table's order.

Column: 41467_2024_47866_MOESM4_ESM.xlsx-28_-_Adipocytes-gene
Genes (1249): RNF217, TSPAN18, TCF12, MCTP1, IFT74, CTNNB1, SH2D3C, MORF4L2, LTBR, ATN1, ATOX1, IFNGR2, RALA, ADCY4, NR1D2, SEC23A, DGKE, PTBP3, THSD7A, PTPRG, CTSO, CTSB, RGS3, NFE2L1, YWHAH, MYLIP, PLXDC2, TMEM248, CDH5, HSPA5, CD59, PLAT, TSPAN12, TMEM273, LARP4, MAP3K1, RIPOR1, ETS2, DIPK2A, DPP8, TNFSF10, PMP22, VCL, PTK2, PLPP1, PROS1, GRAMD1A, AIG1, CAPZA2, SPRY1, EIF4G3, TSPAN14, DOCK4, HADHB, TGFBR2, DSE, SOCS3, ADAM9, ZFYVE16, IL7R, MLKL, GNG11, SNX16, LCA5, PIGK, GRINA, IGFBP7, TLN1, CTNNA1, PGM2, LEPROTL1, SLC25A24, DYNLL1, SNRK, CCDC47, TRAK2, AFAP1L1, SAV1, CASKIN2, LEPROT, EIF4EBP2, TSPYL1, GIMAP1, TIMP1, KLHL2, CAB39, MARCKS, NBR1, TMBIM6, AKT3, PDCL, HSP90AB1, CFAP97, FAM167B, GOLIM4, GSTO1, OLFML2A, NOTCH4, PGRMC2, DENND2C, NOSTRIN, CNN3, EPB41L4A, MMRN2, SGK1, SLFN11, KIFAP3, KDR, GIMAP8, PTPN14, APOLD1, APC, ARCN1, EGLN2, ADGRA2, CD151, ATP6V1C1, PRICKLE2, ESAM, ACSL3, TMTC3, TRIB2, SELE, SPTSSA, CLCN3, MBNL2, GXYLT1, DDX3X, PEAK1, NUCB1, MYCT1, NFE2L2, GNA11, PHLDB2, PKP4, XPOT, COTL1, FLRT2, SH3PXD2A, PCDH17, MYO1C, TPM1, HNRNPF, ZYG11B, RELL1, EPHB4, SMIM30, CRK, DNAJB4, S1PR1, OXR1, CAT, ARL4A, RFLNB, SH3BGRL, APPBP2, CSNK1G3, NPHP3, ZFP36, TRAM2, VAMP3, SIRPA, RBFOX2, TANC2, ICAM2, PML, CEMIP2, MIA3, LMCD1, HS2ST1, TIE1, SORBS3, NR2F1, CCDC80, VCAM1, EXOC5, LASP1, ACTN1, NEDD4, ECE1, B2M, RPS6KA2, B4GALT5, NCOA7, FHL1, ABCA1, WDFY3, RNF13, ATRN, TCEAL9, PICALM, SEPTIN10, TCEAL4, SLC39A7, EHD3, ZNF521, TMBIM1, DTX4, LIMA1, NPTN, SPAG9, TBK1, CAVIN1, CCL15, ZMIZ1, DUSP5, PCDH12, STAT3, GPX3, COL21A1, GPR146, GALNT10, RNF11, RDX, PALS1, PLEKHG1, SCARB2, PDE2A, SPTBN1, FGD5, CLEC3B, HIPK2, TM4SF1, APP, PTPN11, FMNL3, FAM241A, RIT1, LIFR, TRAM1, ITGAV, EI24, PTPRB, AMOTL1, HSPA1B, CLDN5, PDK4, SNX9, AGFG2, RAI14, PCGF2, MYH9, JPT2, NUB1, MAF, LYST, CRTAP, HMBOX1, RAB2A, QKI, RPS6KA3, KIAA1671, FRMD4B, ASAP1, CCDC50, FMNL2, CTSA, CHD7, SELENOF, MAP4K4, TOB2, LAMA4, SLFN5, LIMS1, MFNG, MPDZ, YWHAG, EDEM3, LRCH1, UBE2H, RCN1, IFI6, FER, IFITM2, PLK2, TNFRSF1A, ZDHHC5, ARHGAP29, MGST2, ZBTB8A, RESF1, NCKAP1, HECTD1, RGL2, LIN7C, PLTP, NID1, EMP1, ATMIN, ZDHHC3, COL5A2, DSG2, TAF13, DUSP1, LMNA, PEA15, ELK4, TLNRD1, USP25, BLTP1, RAB5A, ERP44, SELENOP, PDIA3, BMPR2, RNF213, RIGI, SPRED1, DNAJC15, FGD6, MEF2A, HECW2, MYL12A, CD109, HSPG2, SEMA6A, RHOB, RGL1, TRIOBP, RPGR, GDPD5, OAS3, VIM, CCDC85B, VCAN, SPPL2A, WASL, CAVIN2, SBDS, PLAAT3, MFSD1, SKI, TMX1, TMEM50A, GIMAP5, THBS1, EMCN, ASPH, TIMP2, PTPRM, ATP2A2, RAPGEF5, RAB7A, MLEC, YWHAB, HOMER3, GNG10, ADAM33, GARRE1, SPTAN1, TMEM204, PJA2, FUCA2, CFAP20, DUSP3, TSPAN3, RALGAPB, PIK3C2B, C7, SLC44A2, CXADR, PGRMC1, TOMM70, SHE, SMAD7, PBX1, PLVAP, CRYBG3, PREX2, LIPA, ATP6V0E1, WLS, S100A13, SLC2A3, TMEM167A, CTNND1, ROBO1, SHROOM4, EPN2, TMX3, PLEKHA1, CLTA, LMAN1, MTUS1, SPOPL, ARHGAP6, STOM, MYO9A, RAB21, NRAS, CNBP, AP1B1, TXNIP, ADAMTS9, RMI1, MTSS1, ACKR5, SETD7, CRHBP, WWP1, AP2A2, GJC1, MMD, SQSTM1, LGALS8, PIK3R3, HSPB1, SNTB2, REXO2, ANKRD50, FAM43A, RO60, SCOC, RBPMS, ARL6IP5, PRKAR1A, MTMR12, GALNT11, REEP3, SEMA3F, RAB8B, SPNS2, STIM2, FLNB, PPM1F, SCP2, ITSN1, ITM2B, HES1, PLSCR3, CLIC2, CD55, OAS2, ABCG1, FLOT2, VAMP5, GFOD2, SNX13, SNX6, HERC1, DAB2, RAB13, OAS1, ECPAS, DPYSL2, ATF3, ASAH1, THUMPD1, ANXA2, SHC1, RHOBTB1, KCTD12, RXRA, TMEM26, CHST15, PON2, GPM6A, IL1R1, ACAT1, CEP112, GRAP, FLT1, TSPAN6, TNFAIP1, GINM1, TJP1, PLPP3, TSHZ1, ICAM1, CYYR1, PDLIM5, COL18A1, CYFIP1, ACACB, MAN1C1, EFNA1, ID3, SBF2, LAMP1, ZFPM2, ARRDC4, MAN1A1, ARHGAP5, TBC1D4, FOSB, MAPK3, PRCP, ZNF117, VGLL4, KIF1B, IQGAP1, DST, JUND, RAB4A, RALB, PALM2AKAP2, BST2, GASK1B, TRIM25, S100A11, COL4A1, MAFB, SKAP2, CCNY, AP2S1, ZCCHC24, MYL12B, CYP7B1, MYO6, CRYL1, SERINC1, SELENOT, ZBTB33, CHMP3, RASA4, IPO11, NCOA3, GIMAP2, S100A16, CEACAM1, RAP1B, HSPH1, PDCD6IP, ABL2, ZBTB46, ATF6, SMTN, SWAP70, PTMS, MYO10, IFNAR1, HTRA1, AFDN, RNF145, HEG1, SPART, RBMS2, TMF1, IMPDH1, RAB6B, CPNE2, CFL2, SAT2, RRBP1, NECAP2, JUNB, GALNT1, KLF4, STARD3NL, INSYN2B, SOCS2, CRIM1, TNS2, VOPP1, ACTN4, LY96, EPS8, CTSD, C6orf89, ROCK2, TFF3, ARHGAP21, SCARF1, MDFIC, LUZP1, ASAP2, CSRP1, OSBPL1A, FARP1, NLK, MIMS2, SLC12A7, CAV1, AHR, RAB11A, QTMAN, HIP1, IFNGR1, THBD, USP9X, LMO2, KLF10, TULP4, UBE2R2, GPI, TSPAN4, SPTLC2, INF2, IL13RA1, DDX60, TSPAN7, KLRG1, FCHO2, PODXL, MAML2, SGMS1, ARPP19, LRP5, PARP14, MORF4L1, FOS, RAB1A, LIMS2, DELE1, DNASE1L3, OSTM1, SEL1L, ZNF518B, TASOR, PIP4K2A, HMCN1, PLEC, FAM120A, LGMN, TBC1D15, IBTK, TP53I11, GALNT15, PLEKHA3, TFPI, MGAT1, EGFL7, GRB10, IL6ST, ENDOD1, EPHX1, SLC30A7, ADAM15, UBE4A, P3H2, YES1, SUCLG2, MGAT2, ARL2, CCPG1, MGST3, PTGES3, TAL1, PIM3, KIFC3, EHBP1, NPC2, CARD8, FKBP1A, TMEM88, CLSTN1, SHANK3, PPP2R5A, SLC35F6, FAM3C, TCF7L1, CD302, ANO6, TM2D2, CD9, SERPINB6, RAP2A, TIAM1, RASA1, SEC62, EIF4G2, PHACTR2, ARHGAP26, KLF8, CAV2, MAP7D3, PIEZO2, PNRC2, SLC40A1, RCBTB2, PER3, SCAMP1, ARLN, FZD8, OSMR, EVA1B, SLC39A1, TACC1, SP1, STOX2, CLTC, PLXND1, ZFP36L1, NBEAL1, HOOK3, CRIP2, GBP4, CPEB2, B4GALT1, TINAGL1, ANXA1, IFI44, UTRN, TM4SF18, CPED1, EPAS1, RAMP3, CFI, FNDC3A, EGR1, XAF1, ARHGAP12, ABHD5, ENTPD1, NCK1, SAMD9L, DOCK1, CSF1, DPP4, GNG12, IFI44L, CAST, GOLGA7, SNX2, HIPK3, CYP1B1, PXN, TM9SF2, IL33, MAGT1, ITPRIPL2, PPP1R13B, DNAJC3, SLC44A1, ARRB1, PARP9, TMEM37, SERINC3, CASP4, ARHGAP31, CALD1, FSCN1, ALDH9A1, CLIC4, CALM1, SEC14L1, VWF, CDK17, STAB2, IFI16, NPDC1, TSPAN9, CDV3, STARD8, DOCK6, MARCKSL1, SYNE2, RNASE1, NXPE3, AHNAK, RAB6A, SDCBP, LAMTOR1, SETX, AP2M1, LFNG, TBC1D5, IQSEC3, FSTL1, RAC1, PLSCR4, GPATCH2, CIPC, FERMT2, SLC26A2, TMED7, RBMS3, ZHX1, FXYD6, ANKRD40, RHOJ, KALRN, DNAJA1, SYPL1, NRP1, HLA-B, CDC50A, GNB4, YIPF5, VPS35L, COL4A2, JUN, DLC1, PRKCA, RASGRP3, ODF2L, DIPK2B, KLF3, CD63, PPP2CB, EGLN3, PPFIBP1, CYSLTR1, CADM1, TAOK2, MANEA, ZC3H12C, NT5E, PTPN12, DEGS1, HELZ, FABP5, GIMAP4, AIDA, SH3D19, PPP1R15A, HOXB3, NFIC, SH3GL1, RBP7, CCSER2, TM9SF3, FAT4, RALGDS, TXNDC5, ETS1, F2R, XIAP, ACKR1, RPN1, EFNB1, FOXC1, EFCAB14, HDLBP, SMAD9, CDC42BPA, WFS1, NFAT5, ADGRF5, CD164, KHDRBS3, LPP, CEPT1, NFIA, CNDP2, MRC1, AP2B1, CLEC14A, TMEM65, SLC7A8, MCL1, TEK, NHERF2, FLT4, KIF13B, RAMP2, TAOK1, SUN1, CALCRL, SPCS2, NPR1, FOXO3, MT-ND6, ABCC9, EFNB2, EMP2, SMIM14, LAMB1, DPY19L1, LCORL, CTDSP2, MRFAP1L1, GABPA, HYAL2, MMRN1, PRDX1, MADCAM1, SHISA5, ROBO4, BNIP2, UACA, RAB10, NDUFA8, ITGA9, FZD6, TMEM35B, PARVA, TLR4, SMAD6, PDLIM1, WDFY1, ZFHX3, EML4, ESF1, JAM3, BTNL9, CDC25B, CSTB, ITGA5, EML1, SLC29A1, TAMALIN, CDC42, CALU, PLS3, TWF1, TPT1, TNS3, FHIP1B, GOLPH3, SH3BP2, ZNF608, MESD, RHOU, RC3H2, SH2B3, CTTN, BCAP29, ELK1, SERPINH1, GCOM1, BCL2L1, SEPTIN2, NOTCH1, RASAL2, PIK3C2A, PDIA6, BROX, CD93, RAB3C, GOLM1, GOSR2, POFUT4, EPSTI1, LRRC8C, AKAP12, ANXA5, ARHGAP23, PALMD, TCIM, HSP90B1, TM9SF1, FRMD4A, LAMC1, ERV3-1, FLOT1, SAR1B, FOXO1, DSC2, APLNR, STAB1, TMEM50B, POLR2L, VCPIP1, TGFBR3, ELK3, SRGAP2, WARS1, ENG, AFF1, NTAN1, RPN2, MAGI1, APBB2, FZD4, REEP1, SLK, ENAH, CD300LG, CARD6, CLOCK, CPD, NPAT, A2M, STING1, HNRNPH2, DAPK1, ANXA7, SMAD1, CHMP5, BNIP3, ADGRL2, RBMS1, SCYL2, SMAD5, KDELR2, RHOC, TMOD3, ATP11C, RASIP1, ZMYND11, MRC2, KLF11, HEBP1, MIDN, C2CD2, ATXN1, APOL6, S100A10, NOVA2, YTHDF2, CD4, SPTLC1, APLP2, CCND1, SYNCRIP, ZNFX1, SRGAP1, TPST2, SOX18, C1orf21, CPNE8, ADIRF, BACE2, UGCG, GIMAP7, NUPR1, MAP1LC3A, EIF2AK2, SPCS3, PCYOX1, KLF9, LPAR6, WWC3, NR2F2, RALGAPA2, MPZL1, TPP1, GNB1, MKNK2, SLC30A1, HAPLN3, GBP1, PEPD, NCOA4, TIMP3, GNS, CANX, ARHGEF3, MAP3K11, LDLRAD3, APOL3, ST3GAL1, CYB5R3, UBL3, INSR, MYL6, CPM, GGT5, CAMSAP2, SCN9A, CDC37, C11orf96, MACF1, NRP2, ARHGAP35, SLC8A1, CDC42BPB, DUSP6, TEAD1, EHD4, STXBP5, MARF1, BLCAP, CDC27, LIMCH1, MSN, RAPGEF2, FCGRT, RAP1A, FNDC3B, CPNE3, MYH10, TBC1D9, BTD, CCL14, ITGA6, LAMP2, PAM, KLF2, CCDC68, SH3BP5, HEXB, KBTBD2, YPEL2, CTTNBP2NL, FBLIM1, HLA-A, HSPA8, GNAI1, CCDC71L, KLHL9, PDCD10, GIMAP6, MYOF, UBE2Q1, MTMR2, ZBTB4, SEPTIN11, YWHAZ, ITGB1, IGFBP4, RRAGC, ST6GALNAC3, SNX18, ADGRL4, BNIP3L, NFIB, MIDEAS, LMBR1, FNBP1L, DTX3L, RAB12, FKBP9, SASH1, AKAP11, MTCL2, UFL1, ARHGEF12, JCAD, PPP1R15B, SPATS2L, ACVRL1, LAP3, TRIP12, ICMT, KIF1C, OPTN, CMIP, RYK, DDX3Y, SYNJ2BP, APOL1, PLCG2, PDE8A, PURA, TCEAL8, SPARC, GSN, PPP3CA, RSU1, GRN, C5AR2, SH3BGRL2, TNPO1, SOAT1, NNMT, MCAM, MGLL, KPNA3, TTC28, SERPINB9, BMP2K, EPS15, CSNK1A1, EPB41L2, SPOP, LCLAT1, VAT1, CLDND1, MT-ND5, RAB5C, FNIP2, TGM2, ZBTB38, ARRDC3, SEMA3A, TMED10, IFI27, TMEM255B, LAPTM4A, NR4A2, TMEM106B, PPP1R3B, TSC22D1, PRXL2C, PRKAR2A, NDRG1, LATS2, TMEM59, TANC1, WWTR1, ITGA1, ST6GAL1, TNS1, MXRA7, SNX3, DGKH, LPL, LHFPL2, LDB2, TBC1D9B, ATL3, IFIT3, DCHS1, PSAP, ZSWIM6, THSD1, CTSL, MALL, ICA1, NECTIN2, BRI3, KDSR, ADARB1, PPARG, FABP4, PTX3, SYNE1, CETP, SEPTIN7, ARHGEF15, EOGT, OAF, PECAM1, PLSCR1, SKIL, KIAA1217, SVIL, ZBTB20, CD36, PLEKHF2, NUAK1, TMTC4, TIPE1, CAMK1D, ANO10, IFITM3, SH3GLB1, CD81, F11R, JAK1, ATP8B1, IFIT5, PLEKHO2, HLA-E, ID1, CALML4, SP100, TMEM219, PRXL2A, MCFD2, CAPN2, RASGRF2, SGCB, GJA1, PRKD3, TRIP11, HSPA1A, IFIH1, ID2, REEP5, SELENON, FEM1B, BZW1, CETN3, NHSL2, WDR26, CISD1

Column: 41467_2024_47866_MOESM4_ESM.xlsx-29_-_BcellsProg-gene
Genes (670): HNRNPF, IGFBP7, TRMT112, CENPK, HLA-DRA, HNRNPR, RAD51, UGP2, H4C5, IGLL1, SRSF9, PRDX3, MZT2B, PSIP1, STIM2, SLIRP, NUCKS1, MCM6, SNRPE, H1-2, BANF1, MCM7, TPX2, RPS24, H2AC12, RPL22L1, H2AZ1, FBXO5, BAZ1B, HMGN2, H3C2, POLE3, H2BC9, PSMC3IP, RPS10, EIF2S2, FANCI, TUBB4B, PA2G4, DPYSL2, EID1, LEF1, PIK3AP1, ANP32E, FKBP3, HNRNPAB, ASPM, KPNA3, DEPDC1, RPL12, RPL38, GGH, H2BC18, LSM3, H2AC16, EIF4A3, EXOSC8, UQCR10, MZT2A, PAICS, UQCRB, YWHAE, RPL17, SNRPG, GALNT2, MCM3, ARL6IP4, RPL7, H1-3, NME2, APOLD1, CD19, EPRS1, GNG11, CALM2, CKS1B, RPS3, RPL10, NDUFA6, MCM4, BZW1, CD72, SPC25, HNRNPM, TOP2B, RPL22, RPL24, SSBP2, RPS11, ZNF367, GDI2, VPREB1, RPL3, RFC4, DYNLT2B, ZWILCH, SSB, RPL9, SPCS1, FAM111B, RPS13, E2F2, H4C3, MYBL2, ENY2, CCT4, RPL18A, NDUFB4, ATP5MF, CCT5, CBX3, PAIP2, YWHAH, PAG1, NAA38, DTL, GGCT, HNRNPDL, RAD51AP1, E2F8, ATP5PF, PKM, CRIP1, RPL35A, DBF4, H1-10, H2AZ2, MPC2, MYL12B, SPIN1, PPIA, MAT2B, ANAPC11, SOCS2, PSMA2, RPS4Y1, PCNA, RBMX, TOMM5, RPL34, NUCLEOLIN, CD9, MYL6B, RPLP0, TLE4, TCEA1, CCT3, MAD2L1, TTK, TPRKB, ATP5MC3, ARHGDIB, EIF3L, KIF11, SRP9, SLC25A3, FAIM, SPCS2, GNG7, SELENOT, CENPF, RRM1, TCF3, MTIF3, UTP11, ATP5MC1, BUB1, RPS14, RRM2, RPS27A, ATAD2, TIMELESS, AFF3, PPIH, PSMD14, BUB3, TCL1A, NME1, RMI2, TMEM106C, RBBP7, DYNLL1, SNRPB2, CKAP2L, UBE2V2, CD79B, SNRPF, ANP32B, FABP5, HPRT1, H2AC21, COX8A, MND1, DSCC1, PTMA, HMHB1, NCAPD2, BRD8, TMPO, ERH, SELENOF, CIAO2A, BTF3, CDCA7, SUMO2, ID3, PDIA6, UBE2T, YBX1, H2AC11, OXCT1, CARHSP1, ENO1, CDCA5, FEN1, RPL37A, DTYMK, GSTO1, EIF2B1, POMP, SOD1, ATP5MG, EZH2, ATP5MK, TK1, TMEM14B, NDUFB1, H4C15, TOMM22, VBP1, NDUFC1, CHCHD2, TBCA, CEP55, NHP2, TOMM6, NACA, ATAD5, SMARCA5, KIF20B, PIN1, MCM2, CHRAC1, CHEK1, PSME2, GAPDH, HELLS, CTNNAL1, ODC1, DNMT1, H3-3A, RAD51C, KANK2, PFDN4, PEBP1, MRPS21, CD38, PSMB8, POLA1, RSRC1, APBB1IP, AIDA, RPL23, NUTF2, BOLA3, DPY30, HINT1, HMGB3, SMC2, ELOC, MAP7D3, UBE2D2, MEF2C, RBBP4, SAMD1, SNRPD3, VDAC1, RPL27A, ARPC3, HMGB1, RPS8, CENPQ, COX17, ZCCHC7, ESD, TFAM, NOL7, SNRNP25, CYB5A, PSME1, RPS28, TUBB, ZCCHC3, MS4A1, TFDP1, SKA2, RPS15, DEK, LEO1, RPL36A, CETN3, LRR1, CCNB2, HSPA8, S1PR4, NPM1, PTTG1, JCHAIN, ATP5F1A, POLR2J, SGO1, GLO1, TIFA, SRRM1, TUBA1B, CMTM8, CNTLN, PSMA4, MRPS18C, CCNE2, CASP8AP2, CCT8, NDUFA12, RPL19, YEATS4, CENPN, RPLP2, BRI3BP, MICOS10, EIF3K, SHCBP1, SELENOH, STIP1, RPL21, EBF1, NUSAP1, TMEM256, YWHAQ, SET, AKAP12, CMTM7, ATP5F1C, NUB1, RPL37, SIVA1, RPS7, NCAPD3, PDCD5, EIF3E, TYMS, RPL35, RPS12, GTF3A, CD24, RPS18, TMCO1, PCLAF, DHFR, GLRX, CLSPN, MACROH2A1, DMAC1, TMA7, ERGIC1, RPL32, USP1, STRBP, MRPL51, H1-5, RPS15A, RAG2, COL5A1, TCEAL8, POLR2K, ORC3, DNAJA1, C1QBP, H2AX, NAP1L1, HMGN1, VIM, MIF, PSMA1, ADD3, LSM7, PPM1G, SGO2, ZWINT, MCUB, RPS19, IL7R, XRCC5, PRKDC, RPL27, POLR2I, LSM5, ANP32A, KTN1, CHCHD1, GTF2A2, ASF1B, MIS18BP1, NCAPG, HNRNPA0, NDUFB10, RCSD1, GCSAM, FAM107B, SRP14, CCND3, RBX1, CACYBP, VRK1, RPL13A, LTB, RPL11, TPT1, SNRPB, DNAJC8, TMEM263, EEF1B2, HSPD1, PSMB9, SNRPD1, PARK7, WASF1, TTL, FAM111A, BANK1, CDKN3, RPA3, CDC6, CCT6A, EIF1B, KMT5A, DNTT, FSAF1, ATP5MJ, FOXO1, PAX5, SAC3D1, H2AC20, VPREB3, COX16, NIFK, RPL28, SUMO1, ZCCHC10, NASP, SNRPD2, ABRACL, SMAP1, SPDL1, RB1, SYNGR1, LMNB1, CDC45, MRPL36, RPS25, RTRAF, MCMBP, MSH6, RPL15, SUPT16H, HNRNPD, APPL1, TOP2A, NUF2, STAG2, HAUS1, RPL18, RBIS, UBE2N, STMN1, MAD2L2, HNRNPA1, SMS, TXNDC17, EAF2, PTGES3, WDR76, CALHM6, RPLP1, EEF1A1, ATP5MC2, RPS6, ALYREF, RPL29, CDCA2, MIS18A, RFC3, BRCA1, AHDC1, NCAPH, PARP2, NDUFB3, HSPE1, DUT, RPL14, RPS17, KDSR, SAE1, RPS29, RPS5, RPL23A, IFT25, UCHL5, SLBP, IFI16, RFC2, NDUFA1, RANBP1, BIRC5, TPGS2, HMGN3, DCK, COXFA4, TACC3, H4C8, THOC7, MSH2, POLR2L, CCNA2, CENPX, COX5A, NDUFAB1, SMC4, CDCA8, CDK2AP1, HSP90AA1, KNL1, NCAPG2, LSM6, MRPS26, CENPM, POLD3, RPL6, GPSM2, HNRNPK, PDLIM1, CD79A, RPL8, LRRCC1, BACH2, RPL39, UPF3B, ESCO2, SMIM26, HMGB2, GLRX5, CDK1, OLA1, PDAP1, RPL7A, RPS21, CFL1, UHRF1, SRSF3, LAT2, ATP5PO, SF3B6, SMARCD2, LIG1, NUDT21, RPS2, UBASH3B, SERBP1, BLNK, CENPW, SUZ12, MKI67, SYNC, NDUFA2, H3C8, MAGOH, GNG5, ZNF22, CENPH, PARP1, SLC25A5, RPL30, SEPTIN11, H3C4, CKAP2, RPS23, RPS4X, CDCA7L, CBX5, SEM1, RPSA, EIF3H, RPS16, RPS3A, HMGA1, COX6C, HAT1, IRF2, TIMM8B, ACADM, RPL10A, FAM241A, DBI, LDHA, CCNB1, RPL26, TOP1, COX7A2, PSMA6, LDHB, LSM2, UBL5, SLFN13, TAF15, RACGAP1, SMC3, POU2AF1, SMC1A, COX7B, NDUFC2, HMMR, ITGB3BP, RPL5, ROMO1, RAN, GINS2, RPS20, UBA2, RPL31, UQCRH, ACTG1, PSMA7, CALM1, CD74, COX6B1, HAUS4, GMNN, SNX2, PCMT1, DNAJC9, ZNF704, NDC80, TIPIN, DLGAP5, PIN4, KIF15, HNRNPA2B1, MRPL13, RBBP8, DSN1, PRDX1, PRC1, CENPU, QRSL1, PXMP2, UQCRQ, COX7C, COX6A1, CISD2, NUDT5, RPL41, CPAP, TOPBP1, ARPC5L, CD81, PBK, CCDC34, RAB11A, RPS26, NSA2, HPF1

Column: 41467_2024_47866_MOESM4_ESM.xlsx-3_-_Mono-gene
Genes (640): IGSF6, CD74, TRAPPC5, SLC16A3, ACTB, HLA-A, FCER1G, PCMT1, HCK, RAP2B, SNX3, PSAP, CLEC12A, ZYX, PLEC, NPTN, GLIPR2, FBXL5, PNP, CD1D, FKBP1A, HADHA, RHOQ, MARCKS, OSBPL11, EVI2A, PTPN12, MAP2K1, STX11, TYROBP, CASP4, EIF4E3, ACTR2, CD36, SULF2, HLA-DRA, RASSF3, JAML, MARCHF1, NFAM1, FPR1, IRS2, NOTCH2, AGTRAP, MS4A6A, RAB3D, GRB2, NR4A2, AHR, CDKN1A, GPSM3, CSF1R, HAVCR2, CAPN2, CNPY3, RASSF2, CPPED1, CARS2, NAMPT, CLEC7A, FCN1, PADI4, TMBIM6, BCL2A1, RNASE2, PPIF, FCGR2A, SH3BGRL3, SLC7A7, S100A10, KIF13A, ARHGAP26, FGD4, HIPK3, FLNA, ROGDI, BTG1, LILRA1, RPL7, SLC36A4, TNFSF13, CPD, LGALS1, TLR8, WARS1, PLEKHO1, DDX21, CEBPD, LILRA2, ATP1A1, TPT1, RIPK2, CYBA, GPR183, COX7B, CTNNA1, ITGAX, ZNF467, GYG1, BST1, HLA-DRB1, PRR13, PLAUR, TMEM154, ENO1, APLP2, CYP1B1, FAM120A, SNX18, FOSL2, QSOX1, CANX, PNRC1, RAB7A, SQSTM1, ITGAM, TNFAIP2, BRI3, STAB1, CD4, TMT1A, TMX4, CST3, ATP5PD, CFD, RNASE6, CFP, TRIB1, LILRB2, IL1B, JDP2, UQCRB, CAPNS1, HEBP2, LAMTOR4, S100A6, NACC2, LRP1, ITM2B, DMXL2, CREB5, SOAT1, ABHD2, IFNGR1, FCAR, IRAK3, MYD88, PGD, ID2, FTL, NICOL1, DPYD, TNFRSF1B, ALDH2, PGK1, TMSB4X, SLC8A1, UQCR11, MCEMP1, RGS18, RPL23, LACTB, LTA4H, RNF130, CD302, CDA, ARPC4, VASP, TIMP1, NADK, ZFP36L1, LYN, UBA52, RETN, PTPRE, PPT1, IL17RA, VCAN, CD93, MX2, SCO2, ICAM3, TMED5, RAC1, SOD2, CAPG, AGFG1, TMEM170B, SERPINB1, MXD1, SH3BP2, PRKCD, PCBP1, PRKACA, EIF3H, FGR, CD86, ZDHHC7, UBE2D1, GPCPD1, ATP6V0C, ATXN1, CEBPB, CLEC4E, LILRB4, PRMT2IP, CORO1C, S100A12, ATP6V0B, CCNY, RAP1A, CORO1A, MAP1LC3B, GSTO1, PFDN5, RGS19, LAMTOR1, KLF10, SLC24A4, SLA, METRNL, HACD4, FLOT2, S100A9, CR1, RARA, SLC2A3, CLEC4A, TGFBI, METTL9, HBEGF, TMEM33, ACTG1, SYK, ATP5MJ, MSRB1, TLN1, CTSH, AP5B1, ARPC5, SH3KBP1, CRTAP, MEFV, SCPEP1, CD33, CD53, CTDSP1, CD63, CD48, LRRK2, AOAH, GNS, PRELID1, TMSB10, WDFY3, TLR4, IQGAP1, OGFRL1, PDXK, RNH1, GRINA, MYO1F, LCP1, RIOK3, ATP6V1F, CREG1, GDI2, AKIRIN2, ZFAND5, NFKBIA, CAPZA1, ANXA1, EIF3L, HLA-B, SLC31A2, S100A4, PLP2, UPP1, MAP3K2, MGST1, SKAP2, FBP1, TMEM205, STAT6, CYTIP, RTN3, GABARAPL1, MFSD1, RNASET2, DPYSL2, RGS2, ATG16L2, ADA2, NAGA, TYMP, NAIP, RAB27A, PLBD1, SCIMP, CD300E, CDC50A, TCIRG1, CD163, ANXA5, LYZ, C9orf72, BST2, APOBEC3A, SERP1, PLXDC2, RFLNB, TKT, CD300LF, HRH2, SIRPB1, RAB31, CD44, EMP3, PYCARD, PRKAR1A, ZBTB43, TET2, LIMS1, CTSD, CDC42EP3, KCNE3, EREG, ZBED11, GABARAP, AGTPBP1, TREM1, TIMP2, NRGN, AP1S2, SLCO3A1, SMAP2, DENND10, USP3, IFNGR2, CYBB, MRPL33, LILRB1, RXRA, FKBP15, HLA-DPA1, VSIR, COTL1, ACER3, HK3, MIDN, NINJ1, S100A11, CASP1, CD14, TOM1, TALDO1, KCTD12, LGALS3, CYRIA, RILPL2, CDV3, NACA, OSTF1, QPCT, PRNP, ASAP1, CTSS, GM2A, CAST, RNF144B, MPP7, RASGEF1B, KIAA0930, LAPTM4A, FXYD5, DUSP1, RBP7, SIRPA, RBMS1, M6PR, ATP13A3, NCF1, GAPDH, BCL6, RHOB, OAZ1, RAB5IF, ATP2B1, PYGL, SQOR, TNFSF10, APOBR, PLEK, ATP5F1E, CD55, IL6R, EFHD2, FNDC3B, CCDC69, PECAM1, ATP6AP1, CMTM6, CARD16, GCA, KYNU, KDM6B, RIN3, HLA-C, CKAP4, ALOX5, SEC11A, PPM1M, GNAI2, EVI2B, ZEB2, PHACTR2, RNF13, ACSL4, VNN2, C19orf38, RAB5C, S100A8, YWHAB, IER3, NHSL2, GPAT3, F5, ATP6V1A, BASP1, ZSWIM6, SGK1, CCR2, MAN2B1, SAT2, SHTN1, LY86, DUSP6, CD68, GASK1B, PILRA, TANK, LILRA5, NFKBIZ, SNX10, TES, ZNF106, NABP1, SDCBP, SLC11A1, SLC25A6, RHOG, NPC2, ZNF385A, IL10RA, LITAF, DSE, RASGRP4, ENTPD1, EEF1A1, ANPEP, HCLS1, LST1, SERPINA1, DAZAP2, RPS13, PABPC1, TPM3, BHLHE40, CSF3R, OTUD1, ABHD5, MTPN, REEP5, SNX27, CCPG1, RAB32, MEGF9, MYL12A, C5AR1, EAF1, SAMHD1, PRAM1, UBE2R2, VIM, HNMT, PTPRC, ATP6V0E1, PREX1, PRKAG2, QKI, CTSA, MS4A7, GNB2, CDC42, FYB1, LPGAT1, CTSZ, CPVL, RHOA, RNF149, PKM, GNG5, POU2F2, THBS1, RBM47, ARPC3, IL13RA1, EVI5, NLRP3, ARPC1B, IL10RB, PTPN18, EMB, SAT1, PNPLA8, CCR1, PFKFB3, B2M, TGFB1, CYRIB, AIF1, WAS, CSTA, PTGS2, NCOA4, HIPK2, TPP1, NCF2, MYADM, CTSB, ACSL1, MT-ND1, THEMIS2, ARRB2, C1orf162, IPCEF1, SH3BP5, EMILIN2, TMEM167A, TNFSF13B, LYST, SRGN, STMP1, BLVRB, MBD2, HSD17B11, FMNL1, PLSCR1, HLA-E, IVNS1ABP, RBM3, SH3BGRL, CSTB, BNIP2, ATP6V0D1, CES1, ATP6AP2, RAB8B, LRRC25, VCL, OTULINL, SCP2, SPI1, FOS, JUNB, HIF1A, MPEG1, LAPTM5, CAPZA2, FCGRT, LILRB3, VMP1, IFI30, LSP1, EIF1, CNBP, AHNAK, KDM7A, CSGALNACT2, ATP6V1B2, LAMP2, ALDH3B1, RNASEK, NFIL3, GLIPR1, FES, TLR2, BACH1, HCST, SULT1A1, GAS7, HIGD2A, CHP1, SSR1, FTH1, HK2, LILRA6, TFEC, SAMSN1, FGL2, HERPUD1, RP2, VEGFA, ATP11A, CPEB4, SLC43A2, LY96, MAFB, SLC15A3, TBXAS1, MGAT1, PTAFR, MAP3K1, STK17B, GLRX, HEXB, CHMP4B, SHKBP1, KLF4, CSF2RA, CAP1, ZFP36, SELL, MSN, GRN, NDUFB9, RASSF4, TSPO, MNDA, MCL1, ITGB2, MBOAT7, PAK1, PICALM, STXBP2, ASAH1, ANXA2, OSCAR, RAB10, APAF1

Column: 41467_2024_47866_MOESM4_ESM.xlsx-30_-_NA-gene
Genes (419): ADGRF3, ENDOD1, TM2D2, CDKN1B, RBM15, NUP58, ACTA2, TIAM2, LACC1, IL6ST, PTK2, RASGRP3, CTDSPL, STRIP2, SPAG1, ADD3, ASAP2, GMEB2, TRIM45, ZNF782, UBR5, CEP250, PHKA2, KNTC1, TBC1D8, MXD3, FAM161B, LIN52, PHLPP1, DEPDC5, BCORL1, ZFP28, CCNG2, ECT2L, SLC23A1, INSYN2B, B4GALT4, KIF11, MMS22L, HARS1, PHF13, CXCR4, TACO1, MYBL2, DHRS12, B3GAT2, ZNF738, RIMS3, CIC, USP31, ERG, UBE3D, EPHB4, CNOT9, DEPDC1, PRR5, NFX1, OSBPL10, MEST, MFGE8, PBLD, SIN3A, KCNA7, TFB2M, PEX3, CSGALNACT1, ERGIC2, ABHD5, KATNAL1, IL15, C1GALT1C1, CENPK, TCP11L1, ZNF704, SFI1, TSC1, CHTF8, ADK, MROH6, CNPY2, ERV3-1, CCND1, SELENOT, ID3, CD9, SNX30, SLC71A2, USP1, NOSTRIN, TGS1, NECAB1, PSAT1, MACIR, ZNF639, ZNF829, SGSM3, MPV17L, DORIP1, YJEFN3, NUP98, RAD54B, E2F8, SLC35A5, VPREB3, FAM111B, SNTB2, TULP3, MSS51, NEK9, MDM2, RAD51, ZNF662, CAMTA1, GFOD1, PHTF2, TMCC3, WWOX, BAHD1, GINM1, ERCC4, TAS2R30, EFCAB5, DCAF11, JUP, NUS1, TMEM263, UBXN2A, SLC25A19, HK3, UCK2, ATE1, NUP155, TRIM38, MYB, ZC3H12D, PAQR4, MSH2, RGS12, CMTM4, H2AC17, FBXO3, ALDH7A1, GORAB, PDE1B, PAXIP1, PCGF5, HNRNPL, NAA25, TACC3, ANKRD26, ARHGAP24, POP1, TICRR, CORO6, SMAD5, ARHGEF39, RYR3, CD300C, SGO1, CPLANE1, RNF122, CENPU, GPR137C, STAT2, C1orf21, HSBP1L1, SLC25A38, ADAR, GAN, ANKS1A, CTDSPL2, TMEM200B, CLCC1, MTHFSD, SUV39H2, DSCC1, ATP10A, TAF2, ZNF724, NIBAN3, TRIM25, C1GALT1, CD36, PPME1, KMT5C, SCML1, TAB1, ZBTB39, TBP, CCNE1, NAT14, DPPA4, FAM53B, BTN2A2, FADS3, VSIG10, KLHL7, TTL, DIAPH2, PAQR8, PNPLA7, XRCC3, PHYKPL, ZNF525, CKAP2, SESN3, TAGLN, SAE1, PIK3R4, ZNF620, NMT2, VRK2, SLC44A1, ZC3H10, CCDC122, HMGXB4, ZNF681, NCKIPSD, N4BP2, MAP3K20, LPGAT1, VEPH1, SOCS4, EXO1, L3MBTL4, ASB13, USP49, ZBTB18, CEP19, CD99L2, DHX35, TRAM2, CCNE2, TP53INP1, PIMREG, C16orf95, ZNF407, ITFG2, E2F7, HIF1AN, ANGPT2, SYTL2, MYH11, DCBLD2, XPOT, SRPRA, PXYLP1, SMCHD1, KPTN, ABL2, JAKMIP2, ZNF487, DLG5, RABGGTA, LRIG1, DPP9, RAVER1, CKAP4, CDKN2AIP, SMCR8, POLA1, YY1AP1, LMF2, TTC13, CCDC138, MTO1, ZNF675, TSTD3P, SLC25A40, GPD2, PACC1, LHFPL5, MGAT4A, EXOSC3, LRP6, USP16, SLFN13, ANKRD9, TADA2B, LCORL, CEP78, GRB10, PCGF6, STK32B, CD22, MAGED1, PTBP1, XKR8, AASS, CLCN7, STRADA, UBA6, CD164, SGCE, CDK9, PLCL2, RDX, PAWR, PDE8A, IFT172, RNF152, CDC6, RTCA, TYW2, POGZ, SETMAR, SCUBE3, MT-CYB, CENPC, TMEM150C, SLC52A2, NOD2, NOXA1, NR2C2, CCDC142, IRF1, EMSY, LRRC37A3, CIT, DGAT2, ZNF853, DCAF1, NKIRAS1, CDCP1, AGPAT3, PTCD2, RAPH1, NCAPD3, AATF, ZBTB2, VWCE, RMC1, MACROH2A1, SEC22C, LZTS2, CEP126, C21orf58, PRG2, TMPO, AKAP5, MT-CO2, CD72, DYRK3, RETSAT, TMSB15B, MBTD1, RAB30, RAD51D, REXO5, THOC3, WWC3, SCN3A, KIAA0586, FCRL1, FANCA, FLACC1, CRYBG1, CYBRD1, ZNF398, SLC12A4, S100A13, H4C16, TRAPPC2B, ZNF350, MCOLN2, CNNM2, ZC3H12C, CCDC82, SPINDOC, AKAP11, MORC4, NCAPG, TYMS, MUS81, ZNF736, B3GALT6, SPATA2, GBP4, KIFBP, GRPEL1, ZNF793, RNF20, C5, PALS1, TNFRSF13C, PEDS1, EXTL3, PIP4K2C, STX2, FAM111A, PPP1R16A, ZNF813, SOAT1, KNSTRN, LRRC8C, HELLS, FOXJ2, POLQ, ZC3H6, MAPK13, MED20, SYNE2, IRF4, BBS4, NAE1, MBIP, ZBTB43, NOMO3, EML5, HEATR6, IRAK1BP1, CSE1L, TIPARP, NUMA1, KLHL6, KRABD3, C2CD5, ATAD5, FEN1
